Gene lists read by software from the paper's tables and supplementary files (Rummagene). Names were converted to human gene symbols, whatever the organism studied; row order is not kept.

Genes (24): AFG3L2, CHCHD10, DGUOK, DNA2, DNM1L, FBXL4, GFER, MFN1, MFN2, MGME1, MPV17, OPA1, POLG, POLG2, RNASEH1, RRM2B, SLC25A4, SPG7, SSBP1, SUCLA2, SUCLG1, TK2, TWNK, TYMP
Column: Table1.DOCX-0-Gene
Caption: Click here for additional data file

Paper: PMC9194440
